Gene lists read by software from the paper's tables and supplementary files (Rummagene). Names were converted to human gene symbols, whatever the organism studied; row order is not kept.

Genes (111): ABTB2, ADAR, ADM, AIM2, AKT3, ANGPTL1, ANKRD22, ARID5B, ATF3, BATF2, BCL2L14, BLZF1, BMAL1, C1S, CASP1, CASP4, CASP7, CCDC92, CD163, CD9, CFH, CLEC4D, CLEC4E, COMMD3, CPT1A, CRP, CRY1, CSF1, DDIT4, DUSP5, ERLIN1, ETV6, FAS, FBXO6, FCGR1A, FUT4, GALNT2, GBP1, GBP2, GBP3, GBP4, GBP5, GBP6, GJA4, HES4, IFI16, IFI44, IFI44L, IFI6, IFIT1, IFIT2, IFIT3, IFIT5, IFITM1, IFITM2, IFITM3, IL10RA, IL15RA, IL18BP, IRF7, ISG15, KIAA0040, LEPR, LIPA, LMO2, MASTL, MCL1, MCOLN2, MKX, MOV10, MS4A4A, OAS1, OAS2, OASL, OPTN, P2RY6, PABPC4, PADI2, PDE4B, PFKFB3, PFKP, PLA2G4A, PSMB2, PTGS2, RASSF4, RGS1, RNF19B, RPL22, S100A8, SAA1, SELL, SELP, SERPING1, SLAMF7, SLC15A3, SLC16A1, SLC25A28, SOCS2, SPSB1, SSBP3, TCF7L2, TMEM51, TRAFD1, TRIM21, TRIM34, TRIM5, TXNIP, UBE2L6, UNC93B1, VCAM1, XCL1
Column: 41467_2026_78094_MOESM3_ESM.xlsx-ISG_444_TSS-Gene_name

Genes (111): AHNAK2, ANKFY1, AQP9, ARG2, B2M, BCL3, BST2, BTG1, C1R, CCL2, CCL4, CCL5, CCL7, CCL8, CCNA1, CD69, CES1, CIITA, CLEC2B, CMKLR1, CNP, COXFA4L3, CREB3L3, CX3CL1, DHX58, EHD4, ELF1, EPSTI1, FFAR2, FLT1, GCH1, GPR18, GPX2, GZMB, HIF1A, IFI27, IFI30, IFI35, IL4R, IMPA2, IRF8, IRF9, ISG20, ITGB7, JUNB, KLRK1, LATS2, LGALS3, LGALS3BP, LGALS9, LGMN, LPAR6, LRG1, LYSMD2, MAP3K14, MAX, MT1F, MT1G, MT1H, MT1M, MT1X, MT2A, MVP, NAPA, NDC80, NFKBIA, NLRC5, NOD2, NUP93, OAS3, PHF11, PLEKHA4, PMAIP1, PML, PMM2, PNP, PRKD2, PSMA3, PSMB10, PSME1, PSME2, PTPN2, PTPN6, PUS1, RAB27A, RBM25, RNASE4, RNF213, RNF31, SAMD4A, SECTM1, SLC25A30, SLFN5, SMAD3, SNN, SOCS1, SOCS3, SPPL2A, SPTLC2, SSPN, STARD5, STAT2, STAT3, TBX3, TLK2, TMT1B, TNFAIP2, TNFSF13B, TRIM25, WARS1, XAF1
Column: 41467_2026_78094_MOESM3_ESM.xlsx-ISG_444_TSS-Gene_name_1

Genes (111): ACSL1, APOBEC3A, APOL1, APOL2, APOL6, ARHGEF3, ATP10D, B4GALT5, BUB1, CASP8, CCR1, CCRL2, CD38, CD40, CD47, CD80, CD86, CMPK2, CSF2RB, CTCFL, CXCL11, CXCL9, CYP1B1, DCP1A, DDX60, DTX3L, EIF2AK2, EIF3L, EIF4E3, EPAS1, FNDC3B, FNDC4, FPR1, GAK, GCA, GTPBP1, HEG1, HELZ2, HERC6, HESX1, HK2, HPSE, HSH2D, ICAM1, IFIH1, IFNAR2, IGFBP2, IL15, IL17RB, IL1RN, IL2RB, IRF2, LAMP3, LAP3, MAB21L2, MAFB, MAFF, MTHFD2, MVB12A, MX1, MX2, MYD88, NCOA3, NMI, NPAS2, NUP50, ODC1, OGFR, P2RY14, PARP14, PARP9, PDK1, PELI1, PIM3, PLSCR1, PNPT1, PPM1K, PRAME, PROCR, PTMA, PTPN1, PXK, RBCK1, RNF24, RSAD2, RTP4, SAMHD1, SCARB2, SCO2, SIRPA, SP110, ST3GAL5, STAP1, STAT1, STAT4, THBD, TLR3, TNFAIP6, TNFSF10, TREX1, TYMP, UBA7, ULK4, UPP2, USP18, VAMP5, VAMP8, VEGFC, ZBP1, ZNF385B, ZNFX1
Column: 41467_2026_78094_MOESM3_ESM.xlsx-ISG_444_TSS-Gene_name_2

Genes (111): ABLIM3, ADAMDEC1, ALDH1A1, AMPH, ARL4A, AUTS2, BAG1, BANK1, BLVRA, BPGM, BTN3A3, C4orf33, CASP3, CCL19, CCND3, CD274, CD74, CDKN1A, CEBPD, CFB, CGAS, CHMP5, CMTR1, CXCL10, DDX3X, DEFB1, DYNLT1, ENPP1, ETV7, EXT1, FGL2, FKBP5, GEM, GK, GLRX, GMPR, GTPBP2, GZMA, HLA-A, HLA-B, HLA-C, HLA-DMA, HLA-DQA1, HLA-DRB1, HLA-E, HLA-F, HLA-G, IDO1, IFNGR1, IL6, IL6ST, IL7, IRF1, IRF4, IRF5, ISOC1, JAK2, LCP2, LY6E, MAP3K5, MARCHF1, MARCKS, MICB, MSR1, MTHFD2L, NAMPT, NCF1, NCOA7, NFIL3, NFKB1, NOD1, NRN1, NUB1, PARP12, PDGFRL, PI4K2B, PIM1, PNRC1, PSMA2, PSMB8, PSMB9, RAPGEF6, RIGI, RIPK1, RIPK2, SAMD9, SAMD9L, SERPINB9, SERPINE1, SLC1A1, SOD2, SRI, ST8SIA4, STEAP4, TAGAP, TAP1, TAP2, TAPBP, TDRD7, TENT5A, TFEC, TIMP1, TMEM140, TNFAIP3, TNFRSF10A, TOR1B, TRIM14, TRIM26, TRIM38, UPP1, ZC3HAV1
Column: 41467_2026_78094_MOESM3_ESM.xlsx-ISG_444_TSS-Gene_name_3

Paper: PMC7619637
